Gene lists read by software from the paper's tables and supplementary files (Rummagene). Names were converted to human gene symbols, whatever the organism studied; row order is not kept.

Genes (67): PELP1 H2BC1 EWSR1 H2BC3 NFRKB ZNF768 H1-1 MSL1 CCDC59 SMARCA5 H2AC4 RBM39 RUVBL2 H1-10 H4C1 HNRNPUL1 IKZF1 BAZ1B H2AC7 HJURP GZF1 PARP1 KDM2B SMARCD2 TRIM28 YBX1 MOV10 RUVBL1 MYBBP1A PRDM10 SUZ12 PWP1 ZNF574 CBX4 SP110 THRAP3 NKRF ABT1 EHMT1 SMARCA1 XRN2 PHF10 CAVIN1 ACTR5 ZFP91 PRDM15 GTF3C5 H2AC1 SMARCC1 H1-2 ZBTB24 RBM14 TAF1C ACTL6A CCNK SMARCC2 H1-0 HP1BP3 H1-5 HIC2 ZNF326 PHF6 SMARCB1 GATAD2A H3-4 DDX54 TAF1B
Column: pgen.1008463.s017.xlsx-K562_NPM-Unnamed_0
Caption: of factors involved in transcriptional regulation identified by the LC-MS/MS analysis are presented in **S2 File**  Complete lists of factors involved in transcriptional regulation identified by the LC-MS/MS analyses.(XLSX)  Click here for additional data file

Genes (285): BAZ1A ZBTB21 GZF1 PARP1 TFDP1 RUNX1 ZNF592 RREB1 PRMT5 ABL1 EEF1A1 ZNF646 CBFB ACTB ZNF148 TRIM33 WDR5 CHD4 ELP1 ASXL2 E2F7 H2BC1 KDM1A RUVBL2 ZNHIT3 ZBTB39 KDM1B DNTTIP2 IKZF1 SF1 CBX4 XRN2 MYC GTF2H3 NSD3 SCAI RYBP POLR1B ZNF740 E2F6 ZNF318 PCGF1 SP100 CSNK2A1 ZBTB40 TAF1B MTA1 ZBTB48 DNAJB5 NFRKB UBA52 TAF7 TP73 PELP1 EHMT1 KDM5B CHD6 MTA2 ZNF692 ZSCAN31 BRPF1 ARID2 TASOR TBL1XR1 ZNF629 JUN SMARCC1 ZNF638 MYBBP1A RUVBL1 MGA CDK9 CTCFL ADNP ZNF652 ZBTB43 DOT1L ZKSCAN3 PRDM15 DDX17 ZNF746 DNTTIP1 SMARCC2 BABAM2 AHCTF1 DDX41 GFI1B NFATC1 KLF3 POLR2E CCDC59 ZNF292 L3MBTL2 ZNF281 CSNK2A2 ZNF687 BAZ2A ELP3 NR2F1 KAT8 DDX5 UBTF ZNF276 MAGEA1 SIN3A GATA1 PBRM1 MECOM POLR1C ZNF777 DPF2 PIAS1 HNRNPC ZNF8 CDC73 KDM2B WDR77 SPI1 TCERG1 DHX36 HSPH1 RPS14 ZNF644 CCNT1 SMARCA5 ZNF3 ZNF35 ZKSCAN4 MSL3 HIRA KMT2A CAVIN1 GON4L ERCC2 ZBTB35 HDAC1 ISL2 PHF8 CHD9 PPHLN1 SSRP1 DDX21 KAT7 ZFPM1 MIDEAS EWSR1 PCGF6 CHD3 ZKSCAN8 BMI1 NFATC3 MYB HNRNPK PHF6 OGT TFPT AATF TAF1C RNF10 ZNF655 ESRRA UTP3 MLLT10 SBNO2 SRFBP1 SETD2 H4C1 SETX ZNF548 PRPF6 BCOR ZBTB10 RCOR1 E4F1 ACTL6A BBX SATB2 CHD8 EED ZNF768 ZNF445 RFC1 SMARCA4 ZC3H8 NCOR2 ZBTB24 TARDBP EP400 CTNND1 EZH2 NFIL3 MSL1 ZNF521 TAF1D MEPCE HBE1 SKI HIVEP1 MED12 IKZF4 GTF2H2C ZNF394 MSL2 RBBP4 NCOR1 RBBP5 ZNF407 ZMYM2 ZFP64 BRCA1 THAP11 YY1 CHD7 ZBTB11 ZNF316 BCORL1 ZMYND8 SATB1 KLF1 GTF2H1 GTF2H4 LDB1 NSD1 ZEB2 CDYL NRIP1 HDAC2 SMARCA1 ZNF574 BPTF TOP2A ZNF384 SMARCA2 RBM39 NUFIP1 ZSCAN25 CHD1 PRKDC H1-2 REST H1-5 H2BC3 RPL6 HOXB9 ESF1 PHF14 SUZ12 ZBTB7A ZNF397 PSPC1 LRIF1 ZBTB46 ASH2L ZNF787 TET1 TRRAP MCRS1 CBFA2T3 GATAD2A CBX2 ETV6 TRIM28 RBBP8 POLR2A ZNF579 TCF12 ZKSCAN1 PAF1 PRDM10 CBX3 CTCF ZFAT XPO1 INO80C PLK1 RNF2 ARHGEF2 HAX1 SPEN HCFC1 ZNF391 HLTF THRAP3 WT1 ZNF335
Column: pgen.1008463.s017.xlsx-K562_NPM-MLF1-Unnamed_0

Genes (456): GTPBP4 RBM4B UBR5 HSPB1 PPAN IFRD1 RBM14 SYNCRIP ATP5F1A RPP25L TMOD3 TARBP2 ZC3H18 GFI1B HSP90AA1 MSH6 PGAM1 RPL15 ACTC1 DHX9 ARPC2 SNRPD3 TCERG1 LYAR RPL28 WDR77 DEK RPL26 RBM4 CAPZB MAP1A RPL3 HNRNPU SON H1-1 PLRG1 CAPZA1 SRSF5 DIMT1 NOP56 RPL11 RPL23A PUM3 DDX54 RBM7 RPP40 RPLP1 RPL7A XRCC6 ASH2L RPL5 RFC3 HNRNPM HNRNPC THOC1 DDX55 DDX27 TOP2B HNRNPH3 RPS29 HNRNPK WDR83 NOP53 RPL19 SF3A1 CLTC TUT4 BLM SMARCA4 CCAR2 RPS15 DDX3Y RPL38 ACTR5 RPS7 KDM1B HSPA5 EIF3M STAU1 CT45A5 POP4 RPL6 RPL14 LLPH TEX10 KIF11 LARP1B RUVBL1 RPS10 TRIP12 SRPK1 RRP15 ENO1 GPRASP1 KRR1 BRIX1 DNAJA1 TOP1 EIF3F PHF10 WDR74 RPP30 MAP1B RPL30 INO80D H2AX BCCIP RPS16 RSL24D1 BCL7C PCBP1 HNRNPUL1 CFL1 HNRNPR RBM10 TUBA4A RPS3A PRSS3 CCDC86 PRDM10 NFRKB HSPA2 NOSTRIN RALY RPS15A CSNK2A1 ZNF592 RPS28 RPL7 ZFP91 IFRD2 TUBB TF PA2G4 TSPYL1 RPL35A DDX56 RMP64 RPL34 DST RPL8 CCT6A SMARCB1 RPL18A RPS25 UBTF HNRNPH1 HSPA8 MTREX RUVBL2 PRPF8 RRS1 SENP3 S100A11 RPF2 ISG20L2 C1orf35 CAP1 EBNA1BP2 RIOK1 RPL21 RBM34 RPL10A RPS3 RPS6 INA BPIFA1 NKAP UBA52 ZBED6 FYTTD1 ANXA2 TOP2A FARSA CAVIN1 FBL CLNS1A SERBP1 SNRNP200 NOL9 H1-5 TRMT1L UBN1 DDX5 RCL1 MTA2 NOP58 RPLP2 ZNF622 EPPK1 RPL10 RSBN1 RPS14 MYH9 MKI67 GCN1 FTSJ3 TUBA1C SMARCE1 PBRM1 DHX15 VIM CAVIN2 GPATCH4 SRSF7 MRTO4 RPL23 CDC5L KMT2A NAP1L1 RPS4X PABPC4 RPL9 RSL1D1 RPS8 LARP1 H1-2 FIP1L1 INO80E YBX3 SMARCA5 EIF6 TAF1B PKM RPL12 H2AC12 SF3B1 PRPF19 CTTN WDR18 RPL10L RPL36A DDX50 MATR3 RPL29 DDX3X DHX30 RASSF5 HP1BP3 RPL4 PES1 NPM1 RPP14 ILF2 CABIN1 RPSA ILF3 ARID2 DDX18 MIDEAS NPM3 INO80C GZF1 HNRNPCL2 TCOF1 GNL3 TMF1 RPS4Y2 NACA TAF15 XRN2 H4C1 DMBT1 ZBTB24 RCOR1 NOP16 VCP TUBB4B PDCD6 TBP ZFR CHD7 MBD3 RPS19 ETV2 WDR12 DDX21 RPL22 RBBP5 DDX24 HSPA1B HSPA1L RPL7L1 GNL2 TAF1C SRRM2 RBM39 PRPF40A ACTR8 RBBP4 RIF1 RNPS1 ARPC5 RPL27 C11orf98 SPTA1 RPS24 RIOX2 EIF3D P4HB CTCF RPS2 CLEC3B ARPC3 USP42 BAZ1A PAK1IP1 RPS18 RPL26L1 HJURP ACTA2 NLE1 NAT10 ACTL6A RPS27L SF3B3 DES RPLP0 RPS20 WDR5 RPS27 HNRNPF RPS13 RBM28 LAS1L EEF2 BAZ2A PRSS2 EEF1A1 PRRC2C EIF3A H1-10 NKRF MECP2 MLLT10 UBAP2L ACTR2 ARPC1B SMARCA2 NOC4L U2SURP INO80B ANXA1 SNRPD1 RPL18 SRSF1 CCDC124 RNF40 RPL36 ZNF48 POP1 SMARCA1 RPL27A ACTG1 TUBB2B CCPG1 ARPC4 SRSF6 EFTUD2 FUS CDK12 MAGEB2 MAK16 NOP14 TRA2A LYZ SENP5 RPS23 RPS17 PELP1 RPL13 HNRNPD H2AC6 CHD5 TUBA1B ZFX KPNA2 MLF1 FLNA FLNB ZNF326 BRD7 RING1 NUMA1 H2BC3 TRIM28 CCNK NIFK BOP1 RPL37A PABPC1 RPL17 REST PRMT5 EWSR1 SMARCC1 EIF3E LGALS1 RPL24 RSBN1L RACK1 AKAP8 RPL32 SKP1 BAZ1B ZC3HAV1 SERPINH1 TUBB6 CHLSN RPS12 HDAC2 HSPD1 TAGLN2 PRKRA RPL13A YBX1 ZCCHC8 UPF1 TAF1D CENPU CDK13 RPS26 EIF3B RPL36AL HNRNPH2 INO80 FAU SMARCD1 DBN1 RPS9 TOP1MT DNAJB6 SMARCD2 RPL35 HIRA RPL31 SMARCD3 RPS5 SMARCC2 RPS4Y1 RPS11 ACTR3 PRPH KHDRBS1 POP7 DDX52 TRA2B AKAP8L LIMA1 GAPDH DDX17 MAP7D1 RPP38 NUCLEOLIN PLEC MOV10
Column: pgen.1008463.s018.xlsx-NPM_peak_1-Gene_Symbol
Caption: kDa; and (peak 3) fractions around 750 kDa. The MS results are presented in **S3 File**  Complete lists of NPM and NPM-MLF1 interacting proteins separated by FPLC and regrouped in three peaks, identified by the LC-MS/MS analyses.(XLSX)  Click here for additional data file

Genes (482): GPATCH4 DPF2 ZBTB24 UBR5 CDC5L PRPF8 RPS27L TAF1D SERPINH1 GAPDH SATB2 GID8 RPS20 RPS19 HJURP POLR1G DDX21 RPP14 RPL13 MOV10 AKAP8 RIOK1 RPLP0 NPM3 RPL29 EIF6 RPL35 SPTA1 IFRD1 GTPBP4 FIP1L1 CAVIN2 HIRA DNAH14 RPS27 PUM3 RPS16 TSR1 TUBB CCAR1 STAU1 RPL11 LLPH RPL12 MAP1B CPSF1 TOP1 EIF3C NOB1 RPL5 RPL37A SF3B3 RPP40 FTSJ3 SF3B4 BCCIP TRA2B NIFK POP1 RFC3 LAS1L NPM1 FAU HNRNPUL1 HSPB1 ZNF326 SCAF11 KSR1 RBM34 EIF3G RSBN1L SPTB AATF ANXA2 DHX57 PSMC4 RPS6 SNRPE HNRNPM NOP16 PNO1 PRPF19 BLM TUBB4B L3MBTL2 HDAC1 SRSF7 ARPC4 ASPM RPS15 DDX52 INO80 SF3B6 H2AC12 RPS26 PABPC4 RPL24 RPL19 SRRM2 RPS23 CSNK2A1 KDM1A RSL1D1 CLNS1A ILF2 RPL18 PLRG1 G3BP1 PPP6R1 RPS3A ZCCHC8 MTA2 SURF6 PPAN RAD50 H1-5 CAPZA1 SMARCA4 RACK1 BAZ1A EIF3A ABT1 CAVIN1 HSP90AB1 H1-10 GTF3C4 HNRNPF DKC1 CCAR2 HSPA8 SERBP1 WDR26 TCOF1 WDR77 AHCTF1 RPL10L CCDC88C PRKRA RPS14 RPL18A PLEC SP100 RPL38 HDAC2 LRRFIP1 HNRNPR KRI1 NOP58 HCFC1 MSH6 ANKRD28 HNRNPH3 UPF1 SYNCRIP HSP90AA1 TRMT1L RPL27A SF3A1 SMARCD2 WDR5 RPS7 ZC3H18 ASCC2 BOP1 PABPC4L ACTA2 RPS21 RPS24 ARID2 PCBP1 CDK13 EIF3B PCGF6 ACTG1 ACTL6A RPL26L1 DEK SNRPA1 PRPH RPSA H1-2 PELP1 HSPA5 KIF11 MRE11 WDR12 RPS28 NACA ARID1A IFRD2 TBR1 BAP1 RPS4Y1 TMOD3 EIF3L HNRNPCL2 ECPAS ACTC1 NUFIP2 ASH2L PRRC2A TRIP12 PA2G4 OGT RRP15 MAGEC1 RPS18 NOP56 RPS5 PDCD6 LARP1 TFDP1 ZBTB2 KRR1 CDK12 SF3B1 RCOR1 MAP7D1 HBA1 EBNA1BP2 YPEL5 EEF1A1 YBX1 TRIM28 E2F6 BRIX1 RPL9 ZNF521 RPL30 NAP1L1 KMT2A WTAP RPL7A SMARCD1 LYZ HSPA2 C11orf98 H2AX PAF1 RPL21 CSNK2A2 DNTTIP1 RPL6 MIDEAS XRCC6 SNRPD2 CHD5 VIM RPL17 RPS4X SMARCE1 NOL9 TUBB2B FBL RPL10 MECP2 PES1 CT45A10 RPL13A HSPA1B RPS9 RUVBL2 RPS3 XRN2 H2BC3 SMARCA2 TOP2A GNL2 MLLT10 STK4 EWSR1 SRPK1 AKAP8L DHX9 RPL36A RPL35A RPS8 APOA1 PFKL BAZ2A SNRNP200 SENP3 RPL10A NOL10 RBBP4 SENP5 HNRNPK MBD2 SNRPD3 DHX15 LTV1 CHD3 RPL23A H2BC9 RPL27 BAZ1B YBX3 RPS15A SMARCC2 CLEC3B RPP30 USP7 RPL23 CCDC86 ZNF622 SMCHD1 PKP3 PBRM1 DDX5 CHLSN HNRNPC NAT10 H1-1 CCDC124 PABPC1 CTCF ILF3 RPL22 MKI67 RBM39 TUBA1C TAF1C MATR3 DDX55 TEX10 MGA RSBN1 RPL36AL RPL14 RIOK2 RPL28 RPL26 HNRNPU GNL3 CCDC88A GRWD1 PRRC2C CHD4 SMARCC1 RPL4 E2F7 RPS10 DDX17 BYSL FLNA PRMT5 RRP12 RBM28 ACTR5 HNRNPH2 TOP2B LIMA1 SRSF5 RPS11 RNF2 MAP1A RPL32 IGF2BP3 DDX50 SMARCA5 RPP38 LARP4B RPS13 OTUD4 RPS2 MTA1 DYNLL1 FLNC RIF1 XRCC5 EIF3D SMARCA1 SRSF6 UTP14A TUBA1B SKP1 LARP1B RPS12 DNAJA2 FNBP4 CAD RPL8 EFTUD2 KHDRBS1 TET2 RMP64 RPLP1 CALR RANBP9 CCNK RRS1 DDX56 DBN1 RBM10 TUBA4A DNAJB6 NUCLEOLIN CLTC NOP53 EEF2 ZBED6 DDX3X DDX24 PAK1IP1 CT45A5 C1orf35 POP7 IPO5 RPL15 RPS29 RPLP2 DIMT1 NOP14 RBM14 CBX3 RPS17 MTREX RUVBL1 DDX23 SF3A3 RPL3 RASSF5 USP42 ANKRD17 MBD3 PHF10 SLX9 RPL36 RPL7 MLF1 WDR18 ACTR3 FLNB FASN CCT7 MYH9 U2SURP HP1BP3 SF3B2 DDX18 HSP90B1 GTF3C3 NUMA1 PRP4K INO80D RING1 GATAD2A RPL7L1 BRD7 UBN1 MAP4 GATAD2B RBBP7 HSPA1L ZC3HAV1 EXOSC8 POP4 DDX3Y LYAR NOSTRIN UIMC1 TPR TCP1 SIN3A RSL24D1 ZFP91 BMS1 H4C1 GNL3L TAF1B NKRF ZFR RPL34 SMARCD3 MDC1 GZF1 PRDM10 SNRPD1 DDX27 RPL31 RPS25 GCN1
Column: pgen.1008463.s018.xlsx-NPM_peak_2-Gene_Symbol

Genes (416): H2BC3 PSMC6 RPS18 CEP70 TUBB4B TRIM28 MAPK6 H1-5 RPS16 WDR12 RPL10 TUBA1B DNAJA2 HJURP ILF2 APOC3 CAVIN1 EFTUD2 ACTN2 RPSA MAGED2 PAK1IP1 SRP14 RSBN1 FTSJ3 NUCLEOLIN SRSF7 EWSR1 RPL13 TEX10 SERBP1 HNRNPR SF3B3 PSMD12 TPM3 STAU1 RPL23A HSPA5 ACTA2 RNF2 LLPH RPLP2 SUPT5H NPM3 RPL36AL UBTF PRPF19 THOC1 SNRPB DEK SENP5 RPL21 RPL29 DDX21 LSM11 EZR H4C1 PSMD14 EIF3C PRPF8 RPS11 MKI67 YBX1 KRR1 WDR36 TCP1 XRCC5 RPL27A PCBP1 PPP1R13B EXOSC7 HNRNPUL1 RBM27 RPL27 PSMD3 BCCIP BAZ1B ZNRD2 CKAP5 CENPU TUBB NIFK RPL7 RPL13A HBA1 SF3A1 RPS15A FAU DDB1 RPL26 KHSRP CBX3 CCT7 RBBP4 LARP1B RPL4 SURF6 RACK1 HSPA1B ATXN2L TAF1D HSPA4 RRP1 SYNCRIP HNRNPH1 CCAR2 C1orf35 RPS20 RPS3 KPNA3 SNRPA1 RBM10 SNRPD1 HNRNPF RPL5 TOP1MT PPP1R12A RPL34 PRPF31 HSPA2 GRWD1 RPL15 DAXX MGA KPNA1 TSR1 NUFIP2 RSL24D1 LSM4 ALB RPS13 RPL23 GNL3 TAB1 PSMD13 ALYREF RPL32 RPL26L1 GNL2 VIM CLNS1A WDR18 RPL7L1 LRRFIP2 PES1 EEF2 RPL28 MAP1A E2F7 GAR1 RBM28 SSB RPL22 RPL36 RPS19 CCT8 CT45A10 YBX3 WDR55 RPS25 JUN ILF3 DDX50 DBN1 PPAN PSMD1 PABPC1 HNRNPH3 TFG RPS15 HSP90AB1 RPL7A NKRF ZBTB24 TAB3 WDR77 ZNF326 PSMC4 CPSF6 TAF1B SMARCA5 NPM1 ETV2 RSBN1L UBA52 EXOSC5 RPS27 RPS12 CCDC86 SENP3 MLF1 MECP2 TUBA1C HNRNPCL2 PRPF3 EEIG2 HNRNPU ASH2L RPL35 CDC5L TOP1 SNRNP200 DDX27 DDX5 RPL8 RPS27L ZHX1 MAP1B CTCF MAGEB2 COPRS HNRNPC CSNK2A2 SNRPD2 POP4 CCNK TCERG1 POLR1G DHX15 RPS3A HSPA1L FAF1 POP7 RPS10 KPNA4 RPL10L POP1 TUBB2B ATF7 RIOX2 DHX9 PSMD7 RPS29 ACIN1 RPL10A RPLP1 DDX17 RPL37A CCDC124 TRMT1L E2F6 CAVIN2 EEF1D RPL6 DDX56 DNAJB6 RPS4X KPNA2 GTPBP4 PSMD2 OTUD4 HEMGN PRDM10 LARP1 IFRD2 YY1AP1 PRMT5 CHLSN PRPF4 SNRPE CSNK2B HDAC2 PELP1 RPL18A H1-2 REST ZFP91 RPL18 DYNLL1 CDC37 ZC3HAV1 HBB MATR3 EDARADD EBNA1BP2 KPNB1 H2AC12 SCAF11 RRP15 NACA RPL24 RUVBL1 RPL14 C11orf98 ZFX NOP53 CLEC3B RPS8 H1-1 RPS4Y1 RSL1D1 RPS2 KRI1 RPP38 TAB2 CCT4 EIF4B PA2G4 MAGED1 PSMC2 MEPCE G3BP1 RMP64 DIMT1 NOP16 CT45A5 MTCL2 ZYX NOL9 L3MBTL2 THBS1 RPS5 NOSTRIN MSH6 LYAR ZFR RPL38 KCTD2 SNRNP70 CCT6A RPL31 NOP56 DDX23 SP110 RBM39 RPS7 TOP2A H1-10 RPL19 RPL9 EIF6 PABPC4L HNRNPM HP1BP3 CSNK2A1 RPS23 RPS4Y2 HNRNPH2 USP7 MTREX SNRPB2 NCBP1 RPL3 ACTG1 ZNF638 INO80E RPS24 LARP7 XRCC6 KIF11 GPD2 RPS17 EXOSC9 DDX24 IVNS1ABP EEF1A1 MYCBP INSRR SNRPD3 HSPA8 RPL11 ACTN4 HSP90AA1 FUS BOP1 HSP90B1 RPS14 RPL12 PSMD11 RPP40 RPLP0 BRIX1 GZF1 PSMC1 H2BC9 GON4L CDK13 RING1 RPP30 PCGF6 ZNF579 PRPF40A PRRC2C RPS26 LAS1L RPS9 RPL36A H2AC6 PRKRA RPS6 PSMA7 VCP GTF3C5 RPS21 SF3A3 MAP3K7 RPS28 RIOK1 NOL7 HCFC1 HNRNPD TAF1C RPL35A PABPC4 KCTD5 FUBP1 U2SURP ABT1 XRN2 RPL30 NAT10 DDX55 TRIP12 RPL17 RUVBL2 SP100
Column: pgen.1008463.s018.xlsx-NPM_peak_3-Gene_Symbol

Genes (521): FLNC PUM3 ZFR GAPDH RPL35A H1-5 RBBP4 RIF1 RPS15 SMARCA4 HSPA5 TUBA1C TMOD3 TEX10 ISG15 GTF3C5 PATJ RPS20 ZKSCAN1 CDCA2 RIOK1 INA ACTR3 ARPC4 PRRC2C SRRM2 RPL13A ZNF687 AKAP8 WDR77 PRPF19 POP4 ZNF644 TAF1C RPL32 RBM14 TUBB3 ARMCX5 SON CDSN DDX27 ANXA1 RPS10 RPS9 KDM1A HBA1 NKRF RPL36AL HELZ C1orf35 PABPC4 MLF1 WIZ GON4L RPL26L1 MYH10 MIS12 PRAME DDX3X IQSEC1 EEF2 LLPH SNRPE NIFK STUB1 BRD9 BBX CCT7 H2BC9 RPS26 KNL1 GFI1 ARPC1B RPS11 FTSJ3 SERBP1 RPS25 GFI1B ZNF281 PMF1 EWSR1 FUS TAF15 RPS3A ZBTB24 DNAJB6 MDN1 RPL8 ARPC3 ANKHD1 DPY30 SETD2 ILF3 RCN2 DDX23 RPL3 RPS15A SMARCC2 CAD ZKSCAN8 WT1 GPATCH4 H1-10 ZNF574 ZNF148 BAZ1A RPL5 ZCCHC8 H2AC12 CHD7 HSP90B1 CDK9 MAP7D1 RPS18 SMARCB1 PABPC1 CLNS1A STK4 RBM39 SP1 NOM1 ESS2 ILF2 NSD1 FRG1 BRCA2 DBN1 RPP38 SMARCA1 FBXO28 UBR5 TRIM28 RPS19BP1 RPL17 H1-2 MED17 WDR5 RPS2 NUP93 RPSA KRR1 HBB RPL36A RPL29 HNRNPCL2 AHDC1 TXN ASH2L SSBP2 TUBB2A CCDC86 BAZ1B LYZ H4C1 TCP1 AKAP8L EIF6 PLEC RPS13 RPS17 SYNCRIP SRSF6 HSD17B11 UBA52 RPLP0 DES RPP25L E4F1 RPP40 ANKRD17 KPNA2 SMARCC1 CAPZA1 RFC4 GTF3C3 RBMX RPL11 UBAP2L ASPM BCCIP TTLL4 WDR18 RSBN1 DNAJB5 XPOT ALOXE3 AHCTF1 RPP14 PRMT5 ZWINT ACTR2 ACTL6A MBD3 HP1BP3 RPL13 DST MTREX FIP1L1 RECQL4 ARHGEF2 ZFP91 RPL23A IFRD1 TUBA4A RPL34 NOSTRIN FLNA GCN1 UTP14C LARP4B RPL6 HSPA1B RPL4 HSPB1 RPLP2 LAS1L HSP90AB1 RPL7 RPS16 STAU1 SMARCA2 HJURP ZNF701 RPL35 MATR3 VCP HEATR1 SUGP2 MSL3 RPS6 KPNB1 ORC1 CAVIN2 PRKDC PRDX1 PRP4K TOP2B CD2BP2 RMP64 ANXA2 SRSF7 RPS8 NOP16 RBM28 EXOC2 NDE1 MAGED1 RPS21 TUBB2B PBRM1 MYL12A CAPZA2 RPL36 RRP15 SEC16A PELP1 DDX56 GGCT EFTUD2 BCORL1 RPL22 PRDX2 RPL12 RPL7A RPL30 SNRNP200 ZNF326 NSL1 RPS28 PINX1 NAT10 ZNF593 RPS12 SMARCE1 OBI1 RPS3 RPS29 RSL1D1 SMTN NOP14 PRPF31 FAU TUBA1B BAG1 CORO1C KIF18A U2AF2 RPS24 CCDC124 RPL27 MAGEA9 NPM1 H1-1 STK38 RPL38 BOP1 TUBB6 RPL14 DDX3Y CEP170 KMT2A DDX24 YTHDF2 TBR1 BRD7 RPL28 RFC1 GNL3L NUMA1 ZBTB35 CLEC3B MBD4 RPL15 MSH6 PAK1IP1 TUBB4A CEP43 RPL10A MAPK6 ZNF622 NOP56 RBM7 VIM MGA DDX17 NUP214 HSP90AA1 NOP58 BAG2 DHX15 TUBB4B PRKRA MRTO4 ATAD5 CDC5L NAP1L1 GTF3C4 HNRNPM H2BC3 RPL21 ZNF92 SCAF11 RPL31 RSBN1L SNRPD2 RPS14 THOC6 RING1 PFKP SPC24 DIMT1 DDX52 RSL24D1 SKP1 LYG2 IFRD2 WDR36 MAP1B ENO1 CAPZB BAG5 COPA HNRNPK SGO2 RPS5 ST7 DNTTIP1 RFC3 SP110 TOP2A PRPF8 GNL2 COPB1 PRX EEF1A1 RACK1 TRMT1L CHLSN MAP1A DNAJB8 POP7 PFKL HNRNPH2 ZC3H18 BLM MAGEC1 STK3 LIMA1 HNRNPF RPL27A RPS23 LYAR HSPA8 PCBP1 DDX21 PRPH DNAJA2 MAGED2 TET1 SENP5 TMA16 NCAPG2 GNL3 RPL24 RFC2 CRAMP1 GPI ZNF106 FARSA HNRNPH1 DDX5 BRIX1 TCF12 NLRC3 PKP3 EBNA1BP2 FASN CCDC8 RFC5 RPLP1 HNRNPU CBFA2T3 PHF3 TUBAL3 TTC3 RPL19 PCNX1 TMEM33 BLMH DDX50 CTTN RPS4X RPL10 PRDM15 MTA2 RPL9 RBBP5 CCNT1 ZNF318 TARDBP ARPC5L NOP53 RUVBL2 FYTTD1 RPL26 BAZ2A MRGBP HNRNPC RPS27 POP1 TBL1XR1 ACTC1 CCNK RPL18A TOP1 RPL7L1 RPL37A HNRNPUL1 HSPA1L CCAR2 NUP62 ARPC2 THOC2 SLU7 KIF11 YBX1 TUBB RPL23 RPS4Y2 HSPA2 C11orf98 HIC2 RPS7 YBX3 ACTA2 ASXL2 HDAC2 MAGEA4 NOC4L MSL2 RASSF5 RCOR1 GTPBP4 BUB3 PPP1R13B MKI67 DEK CAVIN1 INO80E ZSCAN25 NOL9 SMARCA5 RPS19 DDX41 DNAJB1 IPO5 SF3B3 MYH9 MYBBP1A SRPK1 DNAJB4 ANXA4 AATF RPL10L XRN2 UTP14A BCOR RPP30 PDCD6 SLX9 TCERG1 PRDM10 RPS4Y1 MSL1 DHX9 RPL18 HNRNPR SENP3 RUVBL1 ACTG1 ARID2
Column: pgen.1008463.s018.xlsx-NPM-MLF1_peak_1-Gene_Symbol

Genes (790): PHF8 ZKSCAN8 XRN2 PPP6R3 XPOT RPP40 DDX27 PRR12 ARHGAP11A HAUS8 PKP4 PFKL STK3 MBD3 BCORL1 RANBP2 KMT2B MSH6 RPSA ZNF622 MLF1 TJP1 YTHDF2 EIF3B NOP58 ZC3H4 POLR3A TRIP12 CTR9 MTBP YBX1 SON NUP93 NCOR2 RBM7 PRP4K TUBB HIRA DHX37 ERCC4 AATF EBNA1BP2 MAGEC1 DDX23 DNA2 FANCD2 MAGEC2 BCOR SMARCA2 NUP205 RAVER1 RPS4Y1 RFC2 NUP153 UPF1 ZFX ARID1B PRPF6 AHCTF1 WDR77 KNL1 HNRNPM TTLL4 POLK CCAR2 INTS4 CCAR1 IFRD1 CIP2A BPTF DDX5 IQSEC1 LARP4B BRCA2 KHDRBS1 ALMS1 E2F7 FLII CCNK RBM25 RUVBL1 UTP20 WDR37 NOL10 CRAMP1 CLSPN PRRC2C RPS26 HSP90AA1 RASSF5 NCAPH2 SRSF7 RPS3 LARP1 PRPF39 RPL11 BRCA1 PHF3 ANKRD17 E2F6 PRMT5 RPS25 TENT2 CHERP HERC2 ANKHD1 HNRNPR PACS1 GATAD2A SFSWAP CDK12 RING1 BAZ1A ZNF687 CORO1C NSUN2 ZSCAN25 CCDC8 RPL24 PSMC4 CDK13 CEP350 ZNF292 CNOT1 CHD5 ASPM RPL14 FLNA DNAJA2 ESS2 SENP5 WAPL E4F1 PIAS1 ZMYM4 GTPBP4 RBBP4 DNAJB1 BLM MAD1L1 BARD1 FASN PLEKHG4 NOC4L RFX1 ZKSCAN1 HAUS6 MED12 CAVIN2 NUP188 DNAJB8 INCENP BAZ2A NCAPG2 NAV1 POLDIP3 OBI1 CPAP WDR62 NAP1L1 XPO1 PALB2 FRYL DYNC1LI1 WDR75 KMT2C AFTPH RPS4X ZBTB33 ZBTB5 BUB1B MTCL2 ZNF574 HNRNPK STAU1 GON4L MAPK6 HDAC3 ECD PARP1 OGT PRAME HIVEP1 RPAP1 BAG6 FBL SMARCA4 STK4 POLD1 ASH2L SALL2 HNRNPU PFKP NOL9 RFC1 WDR5 EIF6 DBN1 CBFA2T3 U2SURP PRPH PSD4 USP42 KIF11 HDAC2 PGBD1 SNRNP200 MTREX MRE11 ZNF106 ABR CAVIN1 RIF1 POLR1B KANK2 IPO11 IPO5 DDX50 TUBA1B SP1 MTFR1L TAF1 EHMT1 INTS3 GTF3C4 ESYT2 RBM28 NCOR1 UIMC1 DHX15 ZNF445 XPO5 SMC2 NUP98 HUWE1 PPP6R1 HERC1 ZNF746 DDB1 KIF2B CHD6 TCOF1 FLNB TTK ZNF326 CHD3 ACACA TET3 DNAJB6 KDM5C BAP1 AKAP8L HAUS1 NUCLEOLIN RPL8 SPAG5 PFKM HSPA5 MDN1 TANC1 BUB1 SF3B3 IFRD2 RPL7A DDX56 GTF3C1 MTO1 PBRM1 RBBP8 L3MBTL2 MAP7D3 HSPA1B ASCC2 MTA1 TOP1 HASPIN RPL22 RIOK1 BBX ZBED5 SKIC2 RNF2 BAZ1B RPS3A RPS6 UBAP2 CCT7 GNL3 CUL7 CLTC HCFC1 WDR18 PPP4R3B HNRNPH3 PHC3 PSMD2 NKAP N4BP2 SMC4 GTF3C2 GSE1 H1-2 HDAC1 CDC5L SMTN MSL1 PRKRA RPLP1 FAF1 NOM1 ETAA1 SATB2 WIZ LDB1 TOP2A EIF3A SF3A1 NSL1 CPSF1 RBM10 SPICE1 DYNC1H1 RACK1 HIC2 EEF2 TBR1 RPL27A RSBN1 CTCF PRKDC BABAM2 RPL18 ZBTB35 THRAP3 TOP2B RPS14 ZNF92 POP1 EXOC1 TAF1C SRRM2 KRR1 MAGED1 UTP14A ZNF638 PRPF8 LMNB1 MAP1B UBAP2L VCP INTS2 USP54 SYNCRIP CHD9 SHROOM1 PELP1 DDX18 EIF3E ELP2 UTP11 MACF1 ZFPM1 RPL9 RBAK AKAP8 KPNB1 BRIX1 DNAJB4 RFX7 AP3D1 CCT2 CCNT1 PPHLN1 RFC3 BAG1 ZBTB24 KRI1 CEP43 RPL3 KAT7 SART1 DES SMG5 FARSA HSP90AB1 REST HNRNPH1 FANCI SF3A3 SENP3 AHDC1 ZNF335 ILF3 MASTL DNAJC7 CDC45 SYNRG HNRNPH2 FAM193A HSPA8 STAG2 ZC3H18 DNAJA1 PLRG1 MYO18A ESCO2 WDR76 USP7 PRPF19 DDX24 SRPK1 CEP170 SLF1 EIF3D TRMT1L ZNF281 NPM1 RANBP9 INTS1 PABPC4 AFG2A RPS8 SETD2 DHX9 PSMD3 FNBP4 RCN2 CCDC88A KDM1B RPL23A RRP15 SMCHD1 NOP53 MPHOSPH10 ZNF429 PML RPL19 CSE1L DNTTIP2 EXOC4 ZFP91 SMARCC1 ASXL2 TRMT2A GTF2I ACTG1 ZNF121 EP400 PASD1 MAGED2 TUBAL3 MKLN1 SMARCC2 ZNF644 PEAK1 MSH2 SPTA1 RNF214 HEATR1 HJURP MAP1A SETX AAR2 ZBTB21 TICRR HSPA4 SNRNP40 HEXIM1 TROAP EIF3C RBM39 TPR ZNF407 RPL13 ACTR3 COPB1 TCF12 MYH10 OBSL1 RPP30 THADA PCBP2 COPG2 DOT1L SACK1H HSPA1L EWSR1 PSMD14 MAP7D1 RMP64 FRG1 SUGP2 UBA52 MYBBP1A TTC21B OTUD4 MCM4 ZFAT HNRNPUL2 PHRF1 XRCC5 GIGYF2 TTC27 SIN3B PKP2 ZNF318 SERBP1 MCM3AP ZNF148 ARHGAP21 THAP4 PRDM10 LMNA SMG7 DDX17 LARP1B QSER1 CPSF2 DNAJB5 EPS15 DDX52 WASHC2A ANLN PANK4 REXO5 PES1 PPAN ZCCHC8 TELO2 CNOT10 MADD MLLT10 NSD1 NUFIP1 MCM7 CHD7 SETD1A MYO3B MTA2 KMT2A DIAPH1 COPB2 DDX3X ZMYM3 KDM2B NUP107 TUBB6 ZFR SSRP1 RNF213 GFI1 TUBB4B ABL1 KIF2C MAGEA4 BCCIP NCAPD3 KIF18A FLNC NOB1 WASHC2C RUNX1 LUZP1 RPL5 WDR26 RAPGEF6 RFC4 KAT8 NUP214 GTF3C5 TTI1 KDM1A TUBA4A TEX10 HNRNPD GFI1B NDC80 ZEB2 YY1AP1 GNL3L PABPC1 PI4KA PPP6C NUP133 DYNC1I2 CDK5RAP2 FIP1L1 RECQL4 VIM CTCFL ACTN4 SEC16A STIL ZNF592 DICER1 SAGE1 BAG2 CIZ1 CAD LBR KPNA2 ACTA2 AKAP11 ZNF629 NOLC1 RPP38 NAT10 CHD4 TCERG1 ZMYND8 ELP1 ARHGEF2 LYAR MSL2 TASOR PPP1R9B RSL1D1 UBR5 ASCC3 RBM27 MKI67 RICTOR BAG5 SIN3A TARDBP PRPF40A RPL4 IQSEC2 KCMF1 EHMT2 SMARCA5 CDCA2 ICE1 VTN SF3B1 MAGEA9 NUMA1 NOP56 MMS19 TUBB3 SLX9 SSBP3 HSP90B1 RAD50 HNRNPF TUBB2A BMP2K RPLP0 RPS7 IQGAP1 SPTB RBBP5 SNRPD1 ATAD5 LRIF1 ZNF521 UTP15 ZNF143 MBD4 NUP62 LARP7 PLEC RUVBL2 ZNF816 H1-1 SGO2 ZNF316 ZFC3H1 NOP14 CPSF6 WDR3 MCM10 PCGF6 TBL1XR1 DHX57 DDX21 EFTUD2 CSNK2A1 HP1BP3 MIS18BP1 PPP1R12A ZNF609 HNRNPCL2 ACTL6A HNRNPUL1 UBE3C PRRC2A SPEN ANAPC7 MAP3K11 MEPCE NFAT5 MGA SMARCE1 RPL7 CALU ZNHIT6 GCN1 MATR3 BRD7 TBC1D15 COPA UTP14C HSPH1 RCOR1 TRIM33 RPS16 ILF2 THOC2 ECT2 ECPAS TUBB4A TTC3 COPG1 ANAPC5 INTS6 SMARCA1 RPS9 SF3B2 TAF1B DPF2 PCM1 RFC5 RSBN1L POLR2A POLR1C SLU7 WT1 TUBGCP5 HNRNPC ANKRD28 ARID2 SSBP2 RAPGEF2 GNL2 PRR14L ZMYM1 TUBA1C DDX3Y PINX1 MYH9 TUBB2B TET1 RPL6 SPTBN1 FTSJ3 CLNS1A GTSE1 TSR1 RRP12 ATP6V1H LAS1L LTN1 PRDM15 RPS2 HTRA2 PAK1IP1 UBR4 MAEA NUP88 GPATCH4 SCAF11 SMC3 KSR1 BOP1 ACTL8 TCP1 CDC73 RPS24 ZBED6 UBR3 GTF3C3 TRIM28 STUB1 ZMYM2 EXOC2 NIFK YBX3 PKP3 ORC1 RESF1 CAPZA1 DDX54 PCBP1 MIDEAS WDR36 RANBP6 EEF1A1 DDX20 HSPA2
Column: pgen.1008463.s018.xlsx-NPM-MLF1_peak_2-Gene_Symbol

Paper: PMC6853375 (part 1 of 2)
